Paper: PMC6732212
Source: Rummagene, which extracts columns of genes from supplementary tables. Genes are given as human symbols even where the study used another organism, and not in the table's order.

Column: peerj-07-7633-s010.docx-0-Anti_Codon; peerj-07-7633-s012.docx-0-Anti_Codon; peerj-07-7633-s011.docx-0-Anti_codon; peerj-07-7633-s009.docx-0-Anti_Codon
Caption: Organization of the B. succinctor mitochondrial genome  Click here for additional data file
Genes (12): ATM, FBN2, PCYT1A, TGM2, TBX1, GLS, TSHZ1, ITGA2B, CGA, GAA, AGA, GCA
